Paper: PMC7012904
Source: Rummagene, which extracts columns of genes from supplementary tables. Genes are given as human symbols even where the study used another organism, and not in the table's order.

Column: fonc-09-01555.nxml--TLR
Caption: expression (p = 0) were significantly associated with the clinical outcome of RCC patients (**Table 4**)  The cox proportional hazard model of CXC chemokines and six tumor-infiltrating immune cells in RCC (TIMER)B_cellCD8_TcellCD4_TcellMacrophageNeutrophilDendriticCXCL1CXCL2CXCL3CXCL5CXCL6CXCL7CXCL9CXCL10CXCL11CXCL12CXCL13CXCL16
Genes (8): CXCL9 CXCL13 CXCL3 CXCL11 CXCL16 CXCL6 PPBP CXCL10

Column: fonc-09-01555.nxml--CXC_chemokines; fonc-09-01555.nxml--Unnamed_0
Genes (12): CXCL11 PPBP CXCL9 CXCL12 CXCL16 CXCL1 CXCL6 CXCL10 CXCL2 CXCL5 CXCL13 CXCL3
